Paper: PMC11576406 (part 1 of 2)
Gene lists read by software from the paper's tables and supplementary files (Rummagene). Names were converted to human gene symbols, whatever the organism studied; row order is not kept.

Column: main.nxml-Table_1-mRNA-ID
Genes (8): CXCL1 CXCL3 CXCL5 CXCL6 CXCL8 ICAM1 TNFAIP3 VCAM1

Column: main.nxml-Table_2-Target_mRNA
Genes (28): ACTA1 ATF2 ATP2A1 ATP2A2 ATP2B4 CABIN1 CACNG8 CALM2 CAMK1 CHRNA7 CHRNB1 CLDN11 CXCL1 CXCL16 CXCL8 HDAC2 ICAM1 JAM3 MAPK1 MEF2C PPP3CA PRKACB PRKAR2A PRKD3 PVR RAP1A RAP1B RAP2A

Column: mmc7.xlsx-Sheet0-Unnamed_5
Genes (756): AAMP ABCA2 ABHD17B ABHD17C ABL2 ACO2 ACTA1 ACTR3 ACVR2A ADAR ADCY3 ADGRG6 ADGRL3 ADGRL4 ADORA2B AGFG1 AIFM2 AJUBA ALDH1A2 ALDH1A3 ALDH3B1 ANAPC11 ANAPC4 ANGPT2 ANKFY1 ANKH ANXA1 AP1S1 AP1S2 AP3S1 APAF1 APEX1 APLN AR ARAF ARAP3 ARFGAP1 ARHGAP17 ARHGAP24 ARHGEF37 ARID2 ARL1 ARL13B ARL2 ARL8A ARMC8 ATF1 ATF2 ATF3 ATG12 ATMIN ATP2A1 ATP2A2 ATP2B4 ATP5F1C ATP5F1E ATP5PB ATP6V0B ATP6V0E1 ATP6V0E2 ATP6V1H ATP9A ATR AXL BACH1 BAD BAK1 BASP1 BAX BBC3 BCAP31 BCL10 BCL2L11 BCL9 BECN1 BET1L BEX3 BIRC2 BLOC1S3 BLOC1S5 BLOC1S6 BMAL1 BMF BRD4 BSG BST1 BTG1 BUB1 C1D C6orf120 CABIN1 CACNG8 CALM2 CAMK1 CARD8 CASP12 CASP3 CASP4 CASP9 CBFB CBL CBR1 CBS CBX2 CCL2 CCN3 CCNG1 CCNH CCT2 CCT6A CD151 CD200 CD274 CD2AP CD34 CD44 CD46 CD68 CDC42SE1 CDC5L CDH11 CDH18 CDK17 CDK18 CDK8 CDKN2A CDKN2B CEBPB CEBPG CENPO CETN2 CFL2 CHM CHMP3 CHRNA7 CHRNB1 CHTOP CHUK CIT CKB CLDN11 CLIP3 CLK2 CMTM6 CNKSR3 CNN2 CNOT4 CNOT6 CNOT7 COG4 COL11A2 COL4A5 COL5A1 COL5A2 COL8A1 COP1 COPS2 COPS7A COTL1 COX20 COX7B COX7C CPPED1 CRCP CRK CSF2RB CSNK1A1 CSNK2A2 CST3 CSTB CTBP1 CTNNA1 CTNNB1 CTNS CTSB CTSF CTSL CTSS CTSV CUL1 CUL2 CUL3 CUTC CWC25 CXCL1 CXCL16 CXCL8 CYB5R4 CYC1 CYSTM1 DAGLA DCTN5 DDB1 DDB2 DDR1 DDX6 DEDD2 DENND6A DET1 DFFA DHCR24 DHH DHRS4 DHX15 DHX38 DIABLO DIS3L DKC1 DLD DLL1 DNAJC13 DNAJC3 DNAJC4 DST DUSP4 DYNC1I1 DYNC2H1 DYNLL1 DYNLL2 E2F1 E2F5 ECSIT EDA2R EDIL3 EDN1 EFEMP1 EFNA1 EFNA4 EFNB1 EFNB2 EGFR EGR1 EGR3 EIF2B5 EIF4E EIF4EBP2 EIF4G2 EMD ENSA EPHA5 EPS15 ERLIN2 ETF1 EVC EVC2 EXOC1 EXOC4 EXOC7 F2RL2 F2RL3 FAM135A FAS FBLN5 FBN1 FBN2 FBXL12 FBXO17 FBXO27 FBXO44 FBXW7 FBXW8 FGF16 FGF5 FKBP1B FKBP5 FLOT1 FLOT2 FLRT3 FLT4 FOS FOSB FOSL1 FST FSTL3 FZD8 GAB2 GABARAPL1 GABBR1 GADD45A GAN GATA3 GATAD2B GBA2 GDE1 GDI1 GDPD1 GFOD1 GIT1 GJD3 GLRX3 GNA14 GNAI3 GNAQ GNG11 GOLGA4 GOPC GPR137B GPR153 GPR173 GPR176 GPR4 GPSM3 GPX3 GPX4 GPX8 GRAP GRK2 GSDMD GSK3B GSPT1 GSTA4 GSTO1 GYG1 H2AC19 H2AC6 H2AZ1 H3-3B HACE1 HDAC2 HEBP2 HECTD3 HERPUD1 HES1 HEY2 HIF1A HIGD1A HIKESHI HLA-E HMGA1 HMGB1 HMGN1 HMOX1 HNRNPA3 HNRNPD HNRNPDL HNRNPH1 HNRNPH2 HNRNPM HSPA4 HSPB1 HSPG2 HTRA1 HYOU1 ID1 ID3 IFI6 IFNAR1 IFT52 IGF2 IGF2BP1 IGFBP3 IKBIP IL10RB IL17D IL17RA IL1RAP IL33R IL4R IRAK4 IREB2 IRF1 ISG15 ISG20L2 ITGA1 ITGA10 ITGA3 ITGA5 JAM3 JARID2 KBTBD6 KCTD7 KDELR3 KHDRBS3 KIF20A KIF2A KIFC1 KIFC2 KLF4 KLHL2 KLHL20 KMT2D KPNA4 KRAS LAMB2 LAMC2 LEMD3 LIFR LOXL3 LPCAT1 LPCAT3 LRIG1 LRP6 LRRFIP1 LRRK2 LSM4 LSM5 LYPLA1 MADD MAFB MAFG MAGI1 MAGT1 MAMLD1 MAN1A1 MAN2A1 MANBA MAP2K4 MAPK1 MAPRE2 MAPRE3 MARK2 MAVS MBD2 MBP MBTPS2 MCAM MCL1 MCM3 MCOLN1 MDK MDM4 ME1 MEF2C MEMO1 MEX3C MFAP1 MFNG MGST3 MIB1 MINK1 MLEC MLLT11 MMP10 MON1B MRAS MRC2 MRS2 MSH2 MSH6 MST1 MT-ATP8 MT2A MTCL1 MVB12B MYL12B MYLIP NAPG NCEH1 NCK1 NCK2 NCOA2 NCOR1 NCR3LG1 NDC1 NDE1 NDEL1 NDUFA10 NDUFB10 NDUFB2 NDUFB4 NDUFC2 NECTIN1 NEDD8 NID2 NIPAL2 NKIRAS2 NLK NLRC5 NLRP2 NME1 NOTCH4 NR1D1 NRG1 NSFL1C NUP188 NUP35 NUP85 NXN ORAI2 ORAI3 ORMDL3 OS9 P3H3 P4HB PAFAH1B1 PAFAH1B3 PAK1 PAK3 PALM2AKAP2 PAN3 PARP4 PCNA PCOLCE2 PDCD1LG2 PDE3A PDE4A PDE7A PDGFB PDGFC PDK3 PDK4 PEA15 PELI3 PEX3 PGAM5 PGF PGM2 PGRMC2 PHF10 PHGDH PHLPP1 PIAS2 PICALM PIK3CB PIK3R3 PILRB PIP5K1C PITPNA PKIA PKIG PKN2 PKN3 PLA2G12A PLA2G4A PLAC8 PLAGL1 PLAT PLAU PLAUR PLCD3 PLEKHA2 PLEKHA3 PLEKHO2 PLIN2 PLIN3 PLK3 PLXNA1 PMAIP1 PMCH PNO1 PNP PNPLA2 POLD4 POTEF PPARA PPID PPIL3 PPP1CC PPP1R10 PPP1R12A PPP1R3D PPP2R2A PPP2R3A PPP2R5C PPP2R5E PPP3CA PRDX6 PREX2 PRIM2 PRKAA1 PRKAB2 PRKACB PRKAR2A PRKD3 PRKX PRPF38A PSAP PSMA4 PSMB8 PSMC2 PSMC6 PSMD9 PTEN PTGES2 PTGES3 PTK2 PTPN18 PTPN9 PTX3 PVR PYGB QKI QPCT RAB13 RAB14 RAB27B RAB3D RAB3IL1 RAB5B RAB5C RAB8B RAC1 RAD21 RAMP2 RAN RANBP10 RAP1A RAP1B RAP2A RAP2C RASGRP3 RBBP4 RBM25 RBM39 RBMX RBMX2 RER1 RFC1 RGS10 RGS17 RGS2 RGS3 RGS4 RHEB RHOT1 RIC1 RICTOR RIPK1 RIPK2 RNF111 RNF123 RNF135 RNF138 RNF144B RNF182 RNF185 RNF2 RNF5 RNGTT RORA RPL10 RPL13A RPL15 RPL23A RPL37 RPL39L RPL7A RPP25 RPS13 RPS16 RPS19BP1 RPS2 RPS28 RPS4Y1 RPS6KA3 RPS6KB1 RRAGD RRM2 RRP36 RTN4 S100A11 S1PR3 SARM1 SAT2 SBF2 SCARF1 SCOC SDC2 SDC3 SDC4 SDCBP SDHD SEC23B SEL1L SELENOT SEPTIN7 SERPINB9 SERPINE2 SF3B1 SF3B3 SFRP1 SGK2 SGK3 SH3D19 SHARPIN SHB SHC3 SIAH1 SIDT2 SIRT6 SLC14A1 SLC16A1 SLC1A1 SLC1A5 SLC25A5 SLC26A11 SLC26A2 SLC35B4 SLC35D2 SLC39A10 SLC43A1 SLC43A2 SLC44A1 SLC52A2 SLC6A15 SLC6A6 SLC7A2 SLC7A5 SLC9A1 SLK SMARCA4 SMARCC2 SMN2 SMNDC1 SMUG1 SNAPIN SNCA SNRNP25 SNRPA SNRPB SNRPD2 SNRPN SNX12 SNX17 SNX2 SNX29 SNX5 SOCS5 SOWAHC SOX4 SP100 SPEN SPHK2 SPOP SPOPL SPRED1 SPRED2 SPRED3 SPTAN1 SPTLC1 SQSTM1 SRF SRP14 SRRT SRSF2 SRSF5 SRSF6 ST3GAL4 STAG2 STAG3 STAM STAM2 STAT1 STK3 STX16 STX5 SUMO1 SUV39H1 SVIP SYF2 SYNJ2 SYS1 TAOK1 TAPBP TAX1BP3 VMA22

Column: mmc7.xlsx-Sheet0-Unnamed_6
Genes (748): AAMP ABCA2 ABHD17B ABHD17C ABL2 ACO2 ACTA1 ACTR3 ACVR2A ADAR ADCY3 ADGRG6 ADGRL3 ADGRL4 ADORA2B AGFG1 AIFM2 AJUBA ALDH1A2 ALDH1A3 ALDH3B1 ANAPC11 ANAPC4 ANGPT2 ANKFY1 ANKH ANXA1 AP1S1 AP1S2 AP3S1 APAF1 APEX1 APLN AR ARAF ARAP3 ARFGAP1 ARHGAP17 ARHGAP24 ARHGEF37 ARID2 ARL1 ARL13B ARL2 ARL8A ARMC8 ATF1 ATF2 ATF3 ATG12 ATMIN ATP2A1 ATP2A2 ATP2B4 ATP5F1C ATP5F1E ATP5PB ATP6V0B ATP6V0E1 ATP6V0E2 ATP6V1H ATP9A ATR AXL BACH1 BAD BAK1 BASP1 BAX BBC3 BCAP31 BCL10 BCL2L11 BCL9 BECN1 BET1L BEX3 BIRC2 BLOC1S3 BLOC1S5 BLOC1S6 BMAL1 BMF BRD4 BSG BST1 BTG1 BUB1 C1D C6orf120 CABIN1 CACNG8 CAMK1 CARD8 CASP12 CASP3 CASP4 CASP9 CBFB CBL CBR1 CBX2 CCL2 CCN3 CCNG1 CCNH CCT2 CCT6A CD151 CD200 CD274 CD2AP CD34 CD44 CD46 CD68 CDC42SE1 CDC5L CDH11 CDH18 CDK17 CDK18 CDK8 CDKN2A CDKN2B CEBPB CEBPG CENPO CETN2 CFL2 CHM CHMP3 CHRNA7 CHRNB1 CHTOP CHUK CIT CKB CLDN11 CLIP3 CLK2 CMTM6 CNKSR3 CNN2 CNOT4 CNOT6 CNOT7 COG4 COL11A2 COL4A5 COL5A1 COL5A2 COL8A1 COP1 COPS2 COPS7A COTL1 COX20 COX7B COX7C CPPED1 CRCP CRK CSF2RB CSNK1A1 CSNK2A2 CST3 CSTB CTBP1 CTNNA1 CTNNB1 CTNS CTSB CTSF CTSL CTSS CTSV CUL1 CUL2 CUL3 CUTC CWC25 CXCL1 CXCL16 CXCL8 CYB5R4 CYC1 CYSTM1 DAGLA DCTN5 DDB1 DDB2 DDR1 DDX6 DEDD2 DENND6A DET1 DFFA DHCR24 DHH DHRS4 DHX15 DHX38 DIABLO DIS3L DKC1 DLD DLL1 DNAJC13 DNAJC3 DNAJC4 DST DUSP4 DYNC1I1 DYNC2H1 DYNLL1 DYNLL2 E2F1 E2F5 ECSIT EDA2R EDIL3 EDN1 EFEMP1 EFNA1 EFNA4 EFNB1 EFNB2 EGFR EGR1 EGR3 EIF2B5 EIF4E EIF4EBP2 EIF4G2 EMD ENSA EPHA5 EPS15 ERLIN2 ETF1 EVC EVC2 EXOC1 EXOC4 EXOC7 F2RL2 F2RL3 FAM135A FAS FBLN5 FBN1 FBN2 FBXL12 FBXO17 FBXO27 FBXO44 FBXW7 FBXW8 FGF16 FGF5 FKBP1B FKBP5 FLOT1 FLOT2 FLRT3 FLT4 FOS FOSB FOSL1 FST FSTL3 FZD8 GAB2 GABARAPL1 GABBR1 GADD45A GAN GATA3 GATAD2B GBA2 GDE1 GDI1 GDPD1 GFOD1 GIT1 GJD3 GLRX3 GNA14 GNAI3 GNAQ GNG11 GOLGA4 GOPC GPR137B GPR153 GPR173 GPR176 GPR4 GPSM3 GPX3 GPX4 GPX8 GRAP GRK2 GSDMD GSK3B GSPT1 GSTA4 GSTO1 GYG1 H2AC6 H2AZ1 HACE1 HDAC2 HEBP2 HECTD3 HERPUD1 HES1 HEY2 HIF1A HIGD1A HIKESHI HLA-E HMGA1 HMGB1 HMGN1 HMOX1 HNRNPA3 HNRNPD HNRNPDL HNRNPH1 HNRNPH2 HNRNPM HSPA4 HSPB1 HSPG2 HTRA1 HYOU1 ID3 IFI6 IFNAR1 IFT52 IGF2 IGF2BP1 IGFBP3 IKBIP IL10RB IL17D IL17RA IL1RAP IL33R IL4R IRAK4 IREB2 IRF1 ISG15 ISG20L2 ITGA1 ITGA10 ITGA3 ITGA5 JAM3 JARID2 KBTBD6 KCTD7 KDELR3 KHDRBS3 KIF20A KIF2A KIFC1 KIFC2 KLF4 KLHL2 KLHL20 KMT2D KPNA4 KRAS LAMB2 LAMC2 LEMD3 LIFR LOXL3 LPCAT1 LPCAT3 LRIG1 LRP6 LRRFIP1 LRRK2 LSM4 LSM5 LYPLA1 MADD MAFB MAFG MAGI1 MAGT1 MAMLD1 MAN1A1 MAN2A1 MANBA MAP2K4 MAPK1 MAPRE2 MAPRE3 MARK2 MAVS MBD2 MBP MBTPS2 MCAM MCL1 MCM3 MCOLN1 MDK MDM4 ME1 MEF2C MEMO1 MEX3C MFAP1 MFNG MGST3 MIB1 MINK1 MLEC MLLT11 MMP10 MON1B MRAS MRC2 MRS2 MSH2 MSH6 MST1 MT-ATP8 MT2A MTCL1 MVB12B MYL12B MYLIP NAPG NCEH1 NCK1 NCK2 NCOA2 NCOR1 NCR3LG1 NDC1 NDE1 NDEL1 NDUFA10 NDUFB10 NDUFB2 NDUFB4 NDUFC2 NECTIN1 NEDD8 NID2 NIPAL2 NKIRAS2 NLK NLRC5 NLRP2 NME1 NOTCH4 NR1D1 NRG1 NSFL1C NUP188 NUP35 NUP85 NXN ORAI2 ORAI3 ORMDL3 OS9 P3H3 P4HB PAFAH1B1 PAFAH1B3 PAK1 PAK3 PALM2AKAP2 PAN3 PARP4 PCNA PCOLCE2 PDCD1LG2 PDE3A PDE4A PDE7A PDGFB PDGFC PDK3 PDK4 PEA15 PELI3 PEX3 PGAM5 PGF PGM2 PGRMC2 PHF10 PHGDH PHLPP1 PIAS2 PICALM PIK3CB PIK3R3 PILRB PIP5K1C PITPNA PKIA PKIG PKN2 PKN3 PLA2G12A PLA2G4A PLAC8 PLAGL1 PLAT PLAU PLAUR PLCD3 PLEKHA2 PLEKHA3 PLEKHO2 PLIN2 PLIN3 PLK3 PLXNA1 PMAIP1 PMCH PNO1 PNP PNPLA2 POLD4 PPARA PPID PPIL3 PPP1CC PPP1R10 PPP1R12A PPP1R3D PPP2R2A PPP2R3A PPP2R5C PPP2R5E PPP3CA PRDX6 PREX2 PRIM2 PRKAA1 PRKAB2 PRKACB PRKAR2A PRKD3 PRKX PRPF38A PSAP PSMA4 PSMB8 PSMC2 PSMC6 PSMD9 PTEN PTGES2 PTGES3 PTK2 PTPN18 PTPN9 PTX3 PVR PYGB QKI QPCT RAB13 RAB14 RAB27B RAB3D RAB3IL1 RAB5B RAB5C RAB8B RAC1 RAD21 RAMP2 RAN RANBP10 RAP1A RAP1B RAP2A RAP2C RASGRP3 RBBP4 RBM25 RBM39 RBMX RBMX2 RER1 RFC1 RGS10 RGS17 RGS2 RGS3 RGS4 RHEB RHOT1 RIC1 RICTOR RIPK1 RIPK2 RNF111 RNF123 RNF135 RNF138 RNF144B RNF182 RNF185 RNF2 RNF5 RNGTT RORA RPL10 RPL13A RPL15 RPL23A RPL37 RPL39L RPL7A RPP25 RPS13 RPS16 RPS19BP1 RPS2 RPS28 RPS4Y1 RPS6KA3 RPS6KB1 RRAGD RRM2 RRP36 RTN4 S100A11 S1PR3 SARM1 SAT2 SBF2 SCARF1 SCOC SDC2 SDC3 SDC4 SDCBP SDHD SEC23B SEL1L SELENOT SEPTIN7 SERPINB9 SERPINE2 SF3B1 SF3B3 SFRP1 SGK2 SH3D19 SHARPIN SHB SHC3 SIAH1 SIDT2 SIRT6 SLC14A1 SLC16A1 SLC1A1 SLC1A5 SLC25A5 SLC26A11 SLC26A2 SLC35B4 SLC35D2 SLC39A10 SLC43A1 SLC43A2 SLC44A1 SLC52A2 SLC6A15 SLC6A6 SLC7A2 SLC7A5 SLC9A1 SLK SMARCA4 SMARCC2 SMNDC1 SMUG1 SNAPIN SNCA SNRNP25 SNRPA SNRPB SNRPD2 SNRPN SNX12 SNX17 SNX2 SNX29 SNX5 SOCS5 SOWAHC SOX4 SP100 SPEN SPHK2 SPOP SPOPL SPRED1 SPRED2 SPRED3 SPTAN1 SPTLC1 SQSTM1 SRF SRP14 SRRT SRSF2 SRSF5 SRSF6 ST3GAL4 STAG2 STAG3 STAM STAM2 STAT1 STK3 STX16 STX5 SUMO1 SUV39H1 SVIP SYF2 SYNJ2 SYS1 TAOK1 TAPBP TAX1BP3 VMA22

Column: mmc10.xlsx-Sheet1-Name
Genes (1914): AAAS AAK1 AAR2 ABCA1 ABCA5 ABCC2 ABCC4 ABHD3 ABL2 ABT1 ACAA2 ACAT2 ACOT13 ACOT2 ACSL3 ACTA2 ACTB ACTR1A ADAM17 ADAM19 ADAMTS1 ADAMTS6 ADAMTSL4 ADAP1 ADGRE5 ADH5 ADI1 ADIPOR2 ADM2 ADM5 ADNP2 AFDN AFF4 AGO2 AGO3 AGTPBP1 AGTRAP AHCTF1 AHI1 AHNAK2 AHR AIP AK1 AK4 AKAP12 AKAP17A AKAP9 AKIRIN2 AKNA AKR1C1 AKR1C2 AKR1C3 ALDH1L2 ALPK3 AMD1 AMH AMIGO2 ANAPC11 ANAPC15 ANGPTL4 ANK2 ANKHD1-EIF4EBP3 ANKRD10 ANKRD11 ANKRD12 ANKRD13C ANKRD27 ANKRD39 ANO4 ANP32A ANTXR2 ANXA2 AOC2 AP1AR AP1S1 AP2S1 AP4M1 AP5S1 APCDD1L APOBEC3C APOL2 ARC AREG ARF3 ARF5 ARFGAP2 ARFGEF1 ARFGEF2 ARHGAP1 ARHGAP21 ARHGAP26 ARHGAP5 ARHGEF10 ARHGEF17 ARHGEF40 ARID4A ARID4B ARIH2 ARL13B ARL2 ARL3 ARL5B ARMCX3 ARPC1B ARPC4-TTLL3 ARSI ARTN ASAP1 ASB13 ASCC3 ASH1L ASPSCR1 ASTN2 ATAD2 ATAD3A ATE1 ATF2 ATF3 ATF4 ATG16L2 ATL2 ATM ATOX1 ATP11B ATP11C ATP13A2 ATP13A3 ATP2A2 ATP2A3 ATP2B1 ATP5MC1 ATP5MC3 ATP5ME ATP5MF ATP5MG ATP5MJ ATP5PD ATP5PO ATP6V0E1 ATP6V1F ATRX ATXN2 ATXN2L ATXN7 AURKAIP1 AVIL AVL9 AXL AZI2 AZIN1 B3GALNT2 B4GAT1 BABAM1 BACH1 BAD BANF1 BAX BAZ1A BAZ1B BCL6 BCL7C BCOR BDH2 BDP1 BEX2 BEX3 BHLHA15 BHLHE40 BICD1 BIRC2 BIRC3 BIRC6 BLOC1S1 BLTP3B BLVRB BMP2K BMP6 BOD1L1 BOLA1 BOLA2 BPTF BRAF BRAT1 BRD1 BRD10 BRD2 BRD4 BRMS1 BRPF1 BRPF3 BRWD1 BTAF1 BTBD2 BTG3 BTN3A2 C11orf68 C11orf96 C11orf98 C12orf75 C14orf119 C19orf53 C1QTNF6 C1orf116 C22orf39 C2CD2L C2orf68 C8orf82 CABLES1 CALHM5 CALM3 CALML4 CAMSAP2 CANX CAPG CAPN1 CAPN7 CAPRIN2 CASP8AP2 CAT CAVIN2 CAVIN3 CBL CBR1 CBX4 CBY1 CCDC112 CCDC150 CCDC167 CCDC18 CCDC186 CCDC47 CCDC51 CCDC71 CCDC8 CCDC80 CCDC85B CCDC88A CCDC93 CCDC9B CCN2 CCNG2 CCNL1 CCNP CCNT2 CCP110 CCSER2 CD248 CD2AP CD55 CD59 CD63 CD99 CDC14A CDC42 CDC42BPA CDC42EP3 CDC6 CDCA5 CDIPT CDK13 CDK15 CDK5 CDK5R1 CDK6 CDK9 CDKN2AIP CDPF1 CDR2 CDT1 CDV3 CEBPG CENPE CENPK CEP120 CEP135 CEP170 CEP170B CEP290 CEP350 CEP57 CEP85L CEP95 CERS1 CERS6 CFL1 CHAC1 CHCHD1 CHD1 CHD2 CHD9 CHKA CHL1 CHM CHN1 CHORDC1 CHST12 CHST2 CHTF8 CIAO3 CIB1 CISD3 CKS1B CLGN CLIC4 CLINT1 CLIP1 CLK1 CLMP CLPP CLUH CMYA5 CNN1 CNN2 CNN3 CNNM4 CNST CNTNAP3 COA3 COA4 COBLL1 COG3 COG4 COG8 COL11A1 COL1A1 COL1A2 COL21A1 COL3A1 COL4A5 COL4A6 COL5A2 COLGALT1 COMMD4 COMMD5 COMMD9 COMT COPRS COPS6 COPS9 COQ10B CORO1B COX14 COX16 COX20 COX5B COX6A1 COX6B1 COX6B2 COX7A2 COX7B COX8A COXFA4 CPAP CPEB2 CPEB4 CPNE7 CRADD CREB3L1 CREB5 CREBBP CREBRF CREG1 CRELD2 CRY1 CRYZ CSGALNACT1 CSGALNACT2 CSNK1G1 CSPG5 CSPP1 CSRNP1 CSRNP2 CSTF2 CSTF2T CTDSPL2 CTF1 CTH CTHRC1 CTSB CTSC CUEDC2 CUL3 CUL4B CXCL2 CXCL3 CXCL5 CXCL8 CXXC5 CYB561A3 CYLD CYP1A1 CYP27B1 DAG1 DARS2 DCAF10 DCAKD DCP1A DCP2 DCPS DCTN3 DCXR DDAH1 DDAH2 DDB2 DDIT3 DDR2 DDX21 DDX3X DDX3Y DEK DENND2B DENND4A DGAT1 DGCR6L DGKD DGKH DGUOK DHCR24 DIAPH1 DIAPH3 DIPK2A DIS3 DKK1 DLG1 DLG4 DLX2 DMAC2 DMPK DMXL1 DNAH12 DNAJA1 DNAJB1 DNAJB11 DNAJB5 DNAJB9 DNAJC1 DNAJC10 DNAJC2 DNAJC3 DNASE2 DNER DNTTIP1 DOLK DOT1L DPM3 DPP3 DPY19L3 DPYSL2 DRAP1 DSG2 DSP DST DTYMK DUSP1 DUSP18 DUSP23 DYM DYNC2H1 DYNC2I2 DYNLL1 DYNLRB1 DYNLT1 DYRK1A DYRK3 E2F7 EBP ECH1 ECHS1 ECI2 ECSIT EDEM1 EDEM3 EDNRA EFNB2 EHBP1 EHD2 EIF1 EIF2A EIF2AK3 EIF2S3 EIF3A EIF3I EIF4A2 EIF4E2 EIF5 EIF5B EIF6 ELK3 ELN ELOB ELP6 EMP1 EMP3 ENC1 EP300 EPAS1 EPB41 EPB41L3 EPC1 EPC2 EPHA4 EPHB6 EPHX1 EPPK1 ERBB2 EREG ERF ERG28 ERI1 ERI3 ERN1 ERO1B ERRFI1 ERVK3-1 ESF1 ETF1 ETFB ETS1 ETS2 EVA1A EVA1B EVC2 EXOC6 EXOSC7 EXTL3 EZH2 F8A1 FADD FAM107B FAM110B FAM120B FAM133B FAM13B FAM156A FAM168B FAM174C FAM222B FAM241A FAM3C FAM53B FAM76B FAM89B FANCA FAR2 FAU FBXL6 FBXO11 FBXO30 FBXO32 FBXO34 FDFT1 FDXR FEM1C FER FGF1 FGF18 FGF2 FHDC1 FHOD1 FIBP FICD FKBP5 FLAD1 FLCN FLVCR2 FLYWCH2 FMN1 FMNL2 FNBP4 FNDC3A FNDC7 FNIP1 FOS FOXJ3 FRMD3 FRMD6 FRMPD4 FTH1 FTL FUBP3 FUNDC2 FZD2 FZD8 G6PC3 GABARAP GABARAPL1 GABBR2 GABRR2 GADD45A GADD45B GADD45GIP1 GARIN5B GASK1B GATA2 GBP1 GCH1 GCLC GCLM GCNA GCNT1 GDF15 GDF5 GDF6 GDF9 GEM GEMIN5 GEMIN6 GEMIN8 GET3 GFPT1 GK GK5 GLB1 GLCCI1 GLI4 GLIPR2 GLMP GLTP GM2A GMCL1 GMPPB GMPR2 GNA13 GNL3 GNPNAT1 GOLGA4 GOLGA6L9 GOLGA8A GOLGA8B GOLGB1 GPBP1 GPCPD1 GPM6B GPR137 GPR39 GPT2 GPX1 GPX4 GRB10 GRHPR GSK3B GSN GSPT1 GSTK1 GSTP1 GTF2H1 GTF2H5 GUK1 H2AJ H2BC6 HACE1 HAGH HAS2 HAUS6 HAX1 HBEGF HBP1 HCFC1R1 HDAC4 HDAC9 HDDC2 HECA HELZ HEMK2 HERPUD1 HES1 HEXIM1 HGF HIC1 HID1 HIF3A HINT1 HINT2 HIPK1 HIPK3 HIVEP2 HIVEP3 HK2 HMBOX1 HMCES HMGB2 HMGB3 HMGN3 HMOX1 HNRNPDL HOMER1 HOXB4 HPS6 HRCT1 HS6ST3 HSBP1 HSD11B1 HSD17B10 HSP90AA1 HSP90AB1 HSP90B1 HSPA13 HSPA1A HSPA1B HSPA2 HSPA5 HSPA6 HSPA9 HSPB1 HSPD1 HSPH1 HTATIP2 HTRA3 HYAL2 HYOU1 IAH1 IBTK ICAM1 ICAM5 ID1 ID2 ID3 ID4 IER3 IER5 IFI27L2 IFIT1 IFIT5 IFITM10 IFNGR1 IFRD1 IFT22 IGF2BP3 IGFBP5 IKBKG IKZF5 IL11 IL18R1 IL6 ILK IMP3 ING1 INHBA INHBE INO80 INO80B INO80D INPP4B INPP5J INSYN2B INTS5 INTS6 IPMK IPO5 IPO7 IQCN IRAK2 IRF1 IRS2 ITGA11 ITGA4 ITGA9 ITGB3 ITGB8 ITPR1 ITPR3 ITPRID2 JAG1 JAGN1 JMJD1C JMY JOSD2 JRK JUNB KANK2 KAT14 KAT6A KAT6B KBTBD2 KCMF1 KCNE4 KCNG1 KCNQ5 KCTD9 KDM2A KDM3A KDM6A KDM6B KDM7A KDR KDSR KHSRP KIAA0930 KIF21A KIF5B KLF11 KLF16 KLF4 KLF5 KLHDC7B KLHL12 KLHL15 KLHL21 KLHL24 KLHL29 KLHL5 KMT2A KMT2B KMT2C KMT2E KMT5A KMT5B KNOP1 KNTC1 KRTCAP2 KTI12 KTN1 LAMC2 LAMP3 LAMTOR2 LAMTOR4 LARP1B LATS1 LAYN LBH LCMT2 LCOR LDB1 LGALS1 LHFPL2 LIF LIMD2 LIN54 LMAN1 LMCD1 LMTK2 LOXL1 LPP LRIF1 LRIG1 LRIG2 LRIG3 LRPPRC LRRC17 LRRC37B LRRC41 LRRC49 LRRC56 LRRC58 LRRFIP2 LSM10 LSM2 LSM3 LSM4 LSM7 LTN1 LUC7L2 LURAP1L LYSMD3 MACO1 MAD2L1BP MAFB MAFF MAFG MAFK MAGEE1 MAGT1 MALT1 MAMLD1 MAN2A1 MANBA MANF MAP1B MAP1LC3B MAP2 MAP2K1 MAP2K6 MAP3K20 MAP3K5 MAP3K8 MAP4K5 MARCHF2 MARCKSL1 MARK3 MBD2 MBNL1 MBNL2 MCFD2 MCUR1 MDN1 ME2 MEA1 MEAK7 MED1 MED11 MED13 MED13L MED20 MED24 MEF2A MEF2D MEIS1 METTL13 MEX3C MFAP1 MFAP2 MFHAS1 MGARP MGLL MGST3 MIA2 MIA3 MIB1 MIEN1 MIF MINAR1 MINDY2 MIS12 MIS18BP1 MKLN1 MKS1 MLLT11 MMP2 MN1 MOGS MOSMO MPDU1 MRGPRF MRNIP MRPL10 MRPL14 MRPL15 MRPL16 MRPL17 MRPL2 MRPL21 MRPL22 MRPL23 MRPL24 MRPL27 MRPL28 MRPL36 MRPL40 MRPL41 MRPL43 MRPL44 MRPL51 MRPL52 MRPL54 MRPL55 MRPL57 MRPL58 MRPS12 MRPS14 MRPS18A MRPS21 MRPS23 MRPS26 MRPS28 MRPS34 MSH5 MSRB1 MT1E MTDH MTHFD2 MTLN MTSS1 MTSS2 MTX1 MUL1 MVB12A MVP MXD1 MXD4 MXRA7 MXRA8 MYADM MYBL1 MYCBP MYCBP2 MYH3 MYL6 MYL9 MYLIP MYLK MYO10 MYO16 MYO18A MYO9A MZT2B N4BP2 NAA16 NAA38 NABP2 NAGA NAGK NAMPT NAP1L1 NAT14 NAV2 NBAS NBEAL1 NBPF19 NCOA1 NCOA6 NCOA7 NCR3LG1 NDEL1 NDRG3 NDUFA1 NDUFA11 NDUFA12 NDUFA13 NDUFA2 NDUFA3 NDUFA6 NDUFA7 NDUFA8 NDUFB1 NDUFB10 NDUFB2 NDUFB3 NDUFB4 NDUFB7 NDUFB8 NDUFB9 NDUFS2 NDUFS3 NDUFS4 NDUFS5 NDUFS6 NDUFS7 NDUFS8 NEB NEDD4 NEDD8 NEFM NEK1 NELFE NEMP1 NENF NET1 NEURL1 NFAT5 NFE2L2 NFIL3 NFKB1 NFKB2 NFKBIA NFKBIZ NFS1 NIBAN1 NID2 NIF3L1 NIPA1 NIPAL3 NIPBL NIPSNAP3A NIT1 NLRX1 NME3 NME4 NNMT NOL12 NOP10 NOP58 NOP9 NOSIP NOX4 NPC1 NPC1L1 NPIPA2 NPIPA5 NPIPB11 NPIPB12 NPIPB3 NPIPB4 NPIPB5 NPIPB6 NPM1 NPY4R NR1D1 NR1D2 NR2C2 NR3C1 NR4A1 NR4A2 NR4A3 NRCAM NREP NRG1 NRP2 NSD3 NSL1 NSUN5 NT5C3A NTAN1 NTHL1 NUBP2 NUCB2 NUDT1 NUDT16L1 NUDT18 NUDT2 NUDT6 NUFIP2 NUMB NUP153 NUP58 NUP98 NUS1 NUTF2 NXF1 NXN NYNRIN OCLN ODR4 OGDH OGFRL1 OGT OLAH OLFML3 OPN3 OPTN ORC6 OSBP OSBPL6 OSBPL8 OSGIN2 OSMR OSR1 OST4 OSTM1 OTUB1 OTUD1 OTUD4 OVCA2 OXLD1 OXR1 P4HA1 PABPC1L PAFAH1B3 PALM2AKAP2 PANK3 PAPSS2 PARK7 PARS2 PATL1 PBX1 PCDH1 PCDH9 PCDHGC3 PCF11 PCGF5 PCM1 PCNT PCNX1 PCYOX1L PDE6D PDE8A PDGFRB PDIA4 PDK1 PDK4 PDLIM2 PDLIM7 PDS5A PDZD8 PEDS1 PEF1 PELI1 PER2 PET100 PEX10 PEX16 PEX6 PFDN1 PFKFB3 PFN1 PGAP4 PHB1 PHF10 PHF19 PHGDH PHIP PHLDA3 PHLDB1 PHLPP1 PHLPP2 PHPT1 PIBF1 PID1 PIGA PIGS PIK3C2A PIKFYVE PIM3 PIN1 PINK1 PITPNB PITPNC1 PKD1 PKDCC PKM PKMYT1 PLAGL1 PLAT PLAU PLCB1 PLD6 PLEKHA3 PLEKHF1 PLEKHO1 PLEKHO2 PLIN3 PLK2 PLPP1 PLXNA2 PMAIP1 PMF1 PMP22 PMPCA PNP PNPLA8 PNRC1 POLA2 POLD4 POLG2 POLR2E POLR2F POLR2G POLR2J POLR2L POLR3GL POM121C POP4 POSTN POU2F1 POU2F2 PPAT PPFIA1 PPIG PPIL4 PPL PPM1D PPP1CA PPP1R13B PPP1R14B PPP1R15A PPP1R15B PPP3R1 PPP4R2 PPP4R3A PPP4R3B PPP6R3 PRDM1 PRDX1 PRDX2 PRDX5 PRELID1 PRMT2 PRNP PRP4K PRPS1 PRRC2C PRSS12 PRSS23 PRSS3 PRTG PRUNE2 PSG4 PSKH1 PSMA7 PSMB3 PSMB4 PSMB5 PSMB6 PSMB7 PSMC3IP PSMD10 PSMD8 PSMG3 PTGER2 PTGR1 PTGS1 PTGS2 PTMS PTP4A1 PTPA PTPN12 PTPN13 PTPN2 PTPRK PTX3 PUM2 PUS7 PYGM PYROXD1 QKI QNG1 QSER1 R3HCC1 RAB11B RAB11FIP1 RAB1B RAB21 RAB33A RAB34 RAB39B RAB3GAP2 RAB3IL1 RAB4B RAB5A RAB6B RAB7B RABEP1 RABGGTB RAD52 RALA RALGAPA1 RAMP1 RANBP9 RAP2A RAPGEF2 RAPGEF6 RAPH1 RARA RASA2 RASAL2 RASD1 RASGRF2 RASSF1 RASSF8 RB1 RB1CC1 RBBP6 RBBP8 RBM14 RBM15 RBM33 RBM39 RBM4B RBM8A RBMX RBX1 RC3H2 RCCD1 RCOR1 RDH10 REL RELB REPS1 RERE REST RETREG3 REV1 REV3L REXO1 RFC1 RFLNB RFX5 RFX8 RGPD6 RHOB RHOC RHOQ RHPN2 RICTOR RIMS2 RIOK3 RIPK2 RLF RMND5A RNASEH2A RNASEH2C RND3 RNF150 RNF181 RNF19B RNF24 RNF26 RNF7 RNPEP ROBO2 ROCK1 ROGDI ROMO1 RORA RPGR RPL35 RPP25L RPS10-NUDT3 RPS15 RPS26 RPS27L RPS6KA3 RPS6KB1 RPS6KC1 RPUSD3 RRAD RRAGA RRAGC RRAS RSF1 RSL1D1 RSL24D1 RSRC2 RSRP1 RTKN RTL8B RUNX1 RUVBL2 RYBP S100A10 S100A13 S100A16 S100A2 S100A4 S100A6 SACK1G SAMD4A SAT1 SAYSD1 SBDS SBNO1 SCAF4 SCD SCG2 SCG5 SCHIP1 SCML1 SCNM1 SCO2 SDC3 SDCBP SDF2 SDHAF2 SDHC SEC24A SEC24D SEC63 SECISBP2 SEL1L SELENBP1 SELENOI SELENOS SEMA4D SEMA6D SENP6 SERPINB7 SERPINB8 SERPINE2 SERTAD2 SESN2 SETD1A SETD2 SETX SF1 SF3B5 SFPQ SFRP1 SFXN3 SGIP1 SGK1 SGTB SH2B3 SH3BGRL3 SH3D19 SH3TC1 SHANK2 SHB SHISA5 SIAH2 SIK3 SIPA1L2 SIRPA SIRT1 SIX4 SKIC3 SKIL SLC10A7 SLC12A2 SLC16A1 SLC16A2 SLC16A6 SLC17A9 SLC19A2 SLC1A3 SLC25A1 SLC25A11 SLC25A25 SLC25A33 SLC25A36 SLC25A37 SLC2A12 SLC2A3 SLC30A1 SLC33A1 SLC35A4 SLC35B2 SLC35G2 SLC38A1 SLC38A2 SLC38A4 SLC39A1 SLC39A14 SLC39A3 SLC3A2 SLC4A4 SLC4A7 SLC5A3 SLC61A1 SLC6A15 SLC7A1 SLC7A11 SLC7A2 SLC7A5 SLFN5 SLIRP SLK SLTM SLX4 SMAD7 SMARCA5 SMARCAL1 SMC3 SMC4 SMC5 SMCHD1 SMCR8 SMG1 SMG7 SMIM26 SMIM29 SMIM30 SMO SMOX SMPD1 SMUG1 SMURF1 SMURF2 SNAP47 SNAPIN SNRNP25 SNRNP40 SNRPC SNRPD2 SNRPG SNTB1 SNX16 SNX17 SNX5 SNX9 SOCS3 SOCS7 SOD1 SOD2 SORT1 SOS1 SOX12 SP110 SPAG9 SPARC SPATC1L SPATS2 SPC24 SPEN SPIRE1 SPMIP1 SPOCK1 SPTY2D1 SREBF1 SREK1 SRI SRP72 SRR SRSF11 SRSF3 SSNA1 SSTR1 ST3GAL1 ST6GALNAC3 ST7L STAG1 STAG2 STC1 STC2 STK17A STK39 STOML2 STPG1 STT3B STX2 STX3 STX8 STXBP5 SUCLG1 SUOX SUPT4H1 SWAP70 SYNC SYNE1 SYNE3 SYT1 SYVN1 TAB2 TACO1 TADA2B TAF10 TAF1D TAF3 TAF4B TAF5 TAGLN2 TANC2 TAOK1 TAOK3 TARBP2 TARS1 TARS2 TASOR2 TAX1BP1 TAX1BP3 TBC1D15 TBC1D4 TBCB TBX3 TCEA1 TCEAL7 TCEAL8 TCERG1 TCIM TCP11L2 TCTA TDRKH TEAD2 TECR TENT4A TENT4B TENT5A TENT5C TET3 TEX264 TFRC TGFB2 TGM2 THBD THSD4 THYN1 TIMM10 TIMM17B TIMM50 TIMM8B TINCR TINF2 TIPARP TJP2 TLK2 TM2D2 TM6SF1 TMA7 TMCC3 TMED1 TMED5 TMEFF2 TMEM101 TMEM102 TMEM106C TMEM119 TMEM120A TMEM129 TMEM131 TMEM132B TMEM147 TMEM14A TMEM156 TMEM160 TMEM170A TMEM177 TMEM179B TMEM203 TMEM205 TMEM217 TMEM219 TMEM256 TMEM39A TMEM41B TMEM53 TMEM54 TMEM87A TMEM98 TMF1 TMSB10 TMSB4X TNFAIP3 TNFRSF12A TNFRSF1A TNKS TNKS2 TNPO1 TNS2 TNS3 TNXB TOB1 TOB2 TOGARAM1 TOMM22 TOMM40L TOMM6 TOP1 TOX TP53BP2 TP53I3 TPGS1 TPP2 TPPP TPR TRAF3IP2 TRAFD1 TRAPPC1 TRAPPC10 TRAPPC5 TRIB3 TRIM16 TRIM21 TRIM24 TRIM32 TRIM33 TRIM37 TRIM68 TRIP11 TRMT112 TRPA1 TRPM7 TSC22D2 TSC22D3 TSLIG1 TSLP TSPAN17 TSPO TSPYL1 TSPYL2 TTC17 TTC38 TTC39B TTC4 TTC5 TTI1 TTI2 TTLL1 TTLL7 TTN TUBA1A TUBA1C TUBB6 TUFT1 TUT1 TUT4 TVP23B TXLNG TXN TXNIP UBA2 UBC UBE2D4 UBE3A UBE3B UBL5 UBL7 UBN2 UBR5 UBTF UBXN7 UCK2 UFM1 UGGT2 ULBP1 UMPS UNC5B UPF2 UPF3B UQCC2 UQCC5 UQCR10 UQCR11 UQCRC1 UQCRFS1 UQCRH UQCRQ URI1 URM1 UROD USF1 USF3 USO1 USP1 USP12 USP15 USP16 USP24 USP25 USP32 USP34 USP36 USP38 USP49 USP53 USP7 UTP3 UVRAG UXT VAMP5 VAV2 VDAC3 VEGFA VEPH1 VPS13B VPS13C VPS16 VPS18 VPS25 VPS29 VPS33B VPS37A VPS72 VWA8 WAC WAPL WASF1 WASL WBP1 WBP1L WDR26 WDR43 WDR47 WDR83OS WDTC1 WEE1 WHAMM WNT2B WNT5B WRN WWC1 WWC2 XBP1 XIAP XPO5 XPOT XYLT2 YES1 YIPF6 YOD1 YPEL2 YTHDF3 YY1 ZBED6 ZBTB16 ZBTB2 ZBTB20 ZBTB21 ZBTB35 ZBTB43 ZBTB45 ZC3H11A ZC3H12C ZC3H7A ZC3HC1 ZCCHC14 ZCCHC2 ZCCHC7 ZDBF2 ZDHHC16 ZEB1 ZEB2 ZFAND1 ZFAND3 ZFAND5 ZFP91 ZFY ZGRF1 ZMAT2 ZMAT5 ZMYM2 ZMYM3 ZMYND8 ZNF143 ZNF148 ZNF287 ZNF292 ZNF316 ZNF32 ZNF331 ZNF358 ZNF362 ZNF367 ZNF37A ZNF432 ZNF451 ZNF469 ZNF552 ZNF598 ZNF639 ZNF644 ZNF654 ZNF655 ZNF667 ZNF688 ZNF703 ZNF721 ZNF800 ZNF804A ZNF841 ZNF844 ZNG1F ZNHIT1 ZRANB1 ZSWIM6 ZSWIM7 ZZZ3
